Source: Rummagene, which extracts columns of genes from supplementary tables. Genes are given as human symbols even where the study used another organism, and not in the table's order.

Genes (1529): AARS2 AARSD1 AASDHPPT ABAT ABCB6 ABCC10 ABCC3 ABCC4 ABCF1 ABHD14B ABHD16A ACAD8 ACADM ACADS ACADSB ACADVL ACAT1 ACBD3 ACO1 ACO2 ACOT13 ACOT2 ACP6 ACSF3 ACSL5 ACSM3 ACSS2 ACTR1B ADAR ADCK1 ADGRF5 ADGRG1 ADH5 ADI1 ADK ADPRS ADSS1 AFF4 AFMID AFTPH AGFG2 AGL AGO1 AGO2 AGR2 AHCYL1 AHCYL2 AIFM1 AIMP1 AK1 AK2 AKAP1 AKAP9 AKR1C1 AKT1 AKT1S1 AKTIP ALCAM ALDH2 ALDH3A2 ALDH4A1 ALDH5A1 ALDH6A1 ALDH9A1 ALDOA ALG1 ALG13 ALOX15B AMACR ANGEL2 ANK3 ANKFY1 ANKHD1 ANKRD50 ANP32A ANXA9 AP1B1 AP1G1 AP1M2 AP1S1 AP1S3 AP3B1 AP3D1 AP3M1 APIP APOO APPL2 APRT APTX ARAF ARCN1 ARF3 ARFGAP2 ARFGAP3 ARFGEF1 ARFGEF3 ARFIP1 ARFIP2 ARHGAP1 ARHGAP12 ARHGAP35 ARHGEF11 ARHGEF12 ARHGEF38 ARHGEF5 ARL1 ARL2 ARL2BP ARL8B ARMC1 ARMCX3 ARMH3 ARRB1 ARSA ARSD ARSL ASPSCR1 ATAD1 ATIC ATL2 ATP11A ATP1A1 ATP1B1 ATP5F1A ATP5F1B ATP5F1C ATP5F1D ATP5IF1 ATP5MF-PTCD1 ATP5MG ATP5MJ ATP5PB ATP5PD ATP5PO ATP6V0A1 ATP6V0A2 ATP6V0D1 ATP7A ATP8A1 ATP9A ATPAF1 ATXN2L ATXN7L3B AUH B3GNT8 B4GAT1 BAG1 BAG3 BAG6 BAIAP2 BANF1 BBS9 BCAP31 BCAT2 BCKDHB BCKDK BCL7A BCR BCS1L BET1 BET1L BICDL2 BKGD BLOC1S1 BLOC1S2 BNIP1 BOLA1 BORCS7 BPHL BPNT1 BROX BSDC1 BTF3L4 C11orf52 C16orf89 C19orf25 C1QBP C1orf116 C1orf35 C2CD2 C5orf22 C8orf82 CA13 CAB39L CACFD1 CADM1 CADPS2 CALCOCO2 CAMK1D CAMK2D CAMK2G CAMSAP3 CANT1 CAPN1 CAPN2 CASK CASP6 CBR1 CBR4 CBX1 CCDC126 CCDC127 CCDC186 CCDC32 CCDC47 CCDC6 CCDC91 CCNT2 CD2AP CD2BP2 CD302 CD46 CD63 CDC42BPA CDC42EP3 CDC50A CDH1 CDS1 CEBPZOS CEP290 CERS2 CERS4 CHAMP1 CHCHD4 CHCHD5 CHCHD6 CHD1L CHD2 CHDH CHID1 CHMP3 CHTOP CHUK CIAO2B CIAO3 CIAPIN1 CIRBP CISD1 CISD3 CIT CKAP5 CLINT1 CLPP CLPTM1L CLTC CMBL CMC2 CMIP CMPK1 CMTM4 CNKSR1 CNNM3 CNOT1 CNOT10 CNOT11 CNOT12 CNOT3 CNPY2 CNST COA1 COA3 COA4 COA5 COA6 COASY COBLL1 COG1 COG2 COG3 COG4 COG5 COG6 COG7 COG8 COMMD2 COMTD1 COPA COPB1 COPB2 COPE COPG1 COPS3 COPS6 COPS7A COPZ1 COQ6 COQ8A COQ8B COQ9 CORO1B COX11 COX20 COX4I1 COX5A COX5B COX7A2 COXFA4 CPOX CPQ CPSF6 CPT2 CRACR2B CRAT CRK CRYM CRYZ CS CSNK1A1 CTBP1 CTBP2 CTNNA1 CTNNB1 CTNND1 CTPS2 CTSH CTSO CTTN CUL3 CUL4A CUL5 CUTA CUX1 CWC15 CXADR CYB5A CYB5R1 CYTH2 DAP DAP3 DBT DCAF11 DCAKD DCTN2 DCTN5 DCTN6 DCTPP1 DCXR DDAH1 DDB1 DDB2 DDR1 DDT DDX1 DDX19A DDX19B DDX24 DDX39B DDX42 DDX49 DDX6 DECR1 DENR DEPTOR DERPC DHODH DHRS13 DHRS7B DHRSX DHX15 DHX32 DHX9 DIABLO DKC1 DLAT DLD DLG1 DLST DMAC2L DNAJA2 DNAJA3 DNAJC10 DNAJC11 DNAJC12 DNAJC19 DNAJC3 DNPH1 DOCK1 DOCK9 DOP1B DPP3 DPP4 DPY30 DSTN DTNBP1 DTWD2 DUSP12 DUSP23 DUSP3 DVL1 DVL2 DYM DYNC1LI2 DYNLL2 DYNLRB1 EARS2 EBAG9 EBNA1BP2 ECH1 ECHDC2 ECHS1 ECI1 EDC4 EEA1 EEF1A2 EEF1E1 EEF2K EFCAB14 EFR3A EIF2B5 EIF2D EIPR1 ELAPOR1 ELAVL1 ELMO3 ELOA ELOB EMD EMSY ENDOD1 ENGASE ENO2 ENOPH1 ENPP4 ENSA ENTPD3 ENTR1 ENY2 EPB41L1 EPB41L5 EPCAM EPHX1 EPHX2 EPRS1 EPS8 EPS8L2 ERCC4 ERGIC1 ERH ERI3 ERLEC1 ERLIN2 ERO1B ERP29 ESD ESRP1 ESRP2 ESRRA ETF1 ETFDH EVPL EXD2 EXOC1 EXOC2 EXOC3 EXOC5 EXOC6 EXOC6B EXOC7 EXOC8 EXPH5 F11R F8A3 FAAH FAF2 FAH FAHD1 FAHD2B FAM120A FAM13A FAM177A1 FAM20B FAM241B FAM8A1 FAM91A1 FARP1 FARP2 FARSA FARSB FASTKD2 FBP2 FBXL8 FBXO38 FCSK FDX2 FDXR FH FHIP2A FHIT FIP1L1 FKBP2 FLAD1 FMC1 FMO5 FMR1 FN3K FNBP1L FOLR1 FOXP1 FOXRED1 FUCA1 FUNDC1 FUNDC2 FXR2 FYCO1 GAA GADD45GIP1 GALE GALK2 GALM GALNS GALT GAMT GANC GAR1 GATAD1 GBA1 GCC1 GCC2 GCDH GCSH GDAP1 GDAP2 GFER GFUS GGCT GGPS1 GID8 GLB1 GLB1L2 GLG1 GLO1 GLOD4 GLOD5 GLRX3 GLRX5 GLTP GLYR1 GMPR2 GNL1 GOLGA1 GOLGA2 GOLGA3 GOLGA4 GOLGA5 GOLGB1 GOLM1 GOLPH3 GOLPH3L GON7 GORAB GORASP2 GOSR1 GOT1 GOT2 GPD1L GPD2 GPR107 GPR108 GPRC5C GPX4 GRHL2 GRHPR GRIPAP1 GRPEL1 GRSF1 GSE1 GSPT1 GSPT2 GSR GSTP1 GSTT1 GSTZ1 GTPBP10 GTPBP6 GYG2 H1-0 HADH HADHA HADHB HAGH HARS2 HAX1 HCCS HDAC3 HDAC8 HDGF HEBP1 HECTD4 HERC4 HEXA HEXB HGS HIBCH HID1 HINT1 HINT2 HINT3 HIP1 HK1 HLCS HMBS HMG20A HMGB3 HMGCL HMOX2 HNMT HNRNPA1 HNRNPA3 HNRNPD HNRNPH2 HNRNPLL HNRNPUL1 HOOK1 HOOK2 HSBP1 HSD17B7 HSD17B8 HSDL1 HSDL2 HSPA1B HSPA5 HSPA9 HSPB1 HSPD1 HSPE1 HTT HYOU1 IAH1 IARS1 IARS2 IBA57 ICA1 IDE IDH1 IDH3A IDH3B IDUA IFT140 IFT20 IFT38 IFT54 IFT74 IFT88 IMMT IMPA1 INIP IPO7 IRF2BP1 IRF2BPL IRF6 ISCA2 ISCU ISOC1 ISOC2 ITFG1 ITPR3 IVD IWS1 JMJD7 KAT7 KDF1 KDM1A KDM1B KGD4 KHDRBS3 KIAA0319L KIAA0513 KIAA1191 KIAA1217 KIAA1671 KIDINS220 KIF13A KIF16B KIF1B KIF21A KIF5B KLC2 KLC4 KRT15 KRT18 KRT19 KRT7 KRT8 KRTCAP3 L2HGDH LACTB2 LAMTOR1 LAMTOR2 LAMTOR3 LAMTOR5 LARS1 LCMT1 LDAF1 LDAH LDHD LEMD2 LENG8 LETM1 LGALS3BP LGALSL LHPP LIG3 LIN7C LMAN2 LMBRD2 LMNA LMTK2 LONP1 LPCAT1 LRATD2 LRBA LRIG1 LRRC20 LRRC41 LRRC47 LSM14B LSM5 LSR LTA4H LTAP1 LYPLA1 LYPLAL1 LYRM1 LYRM4 MACO1 MACROD1 MAGI3 MAIP1 MAMDC2 MAN1A2 MANBA MAOA MAP2K4 MAP7 MAPK13 MAPK9 MAPRE3 MARS1 MCCC1 MCCC2 MCEE MCFD2 MCM3AP MCRIP2 MCTS1 MDH2 MEAK7 MECOM MECR MED25 MED31 MED4 MEGF9 METAP1 METAP2 METTL13 METTL15 METTL16 METTL26 METTL9 MFSD6 MGLL MGRN1 MIA2 MIA3 MICU1 MICU2 MIF MIMS2 MIOS MIPEP MLEC MLPH MLST8 MLYCD MMAB MMP15 MMP24OS MMUT MOCS2 MOCS3 MON2 MPC2 MPI MPP7 MPRIP MPST MPZL2 MRM2 MRPL1 MRPL10 MRPL12 MRPL13 MRPL15 MRPL17 MRPL18 MRPL19 MRPL2 MRPL21 MRPL23 MRPL24 MRPL27 MRPL28 MRPL33 MRPL39 MRPL4 MRPL40 MRPL41 MRPL43 MRPL44 MRPL45 MRPL47 MRPL49 MRPL52 MRPL58 MRPL9 MRPS10 MRPS11 MRPS14 MRPS21 MRPS22 MRPS23 MRPS24 MRPS26 MRPS27 MRPS28 MRPS31 MRPS33 MRPS35 MRPS5 MRPS7 MRPS9 MRTFB MSI2 MSTO1 MTCH1 MTCH2 MTFR1L MTG2 MTHFS MTIF2 MTM1 MTMR12 MTOR MTRES1 MTUS1 MTX1 MTX2 MTX3 MUC1 MVK MVP MYEF2 MYH14 MYO1D MYO5C MYO6 MZT1 MZT2B NAA20 NADK2 NAE1 NAF1 NAGLU NANS NAPA NAPG NAPSA NARS2 NAXD NAXE NBAS NBEA NBEAL1 NCALD NCOA2 NDUFA10 NDUFA12 NDUFA13 NDUFA2 NDUFA3 NDUFA5 NDUFA6 NDUFA8 NDUFAB1 NDUFAF2 NDUFAF6 NDUFAF7 NDUFB1 NDUFB10 NDUFB11 NDUFB3 NDUFB4 NDUFB5 NDUFB8 NDUFB9 NDUFS1 NDUFS3 NDUFS4 NDUFS5 NDUFS6 NDUFS8 NDUFV1 NDUFV2 NFKB1 NFS1 NFU1 NHLRC2 NHLRC3 NHSL3 NIPSNAP1 NIT1 NIT2 NKIRAS1 NKX2-1 NLRX1 NME3 NMNAT3 NMRAL1 NNT NOL3 NOP10 NOP56 NOP58 NOP9 NPEPL1 NPEPPS NPM1 NQO1 NSF NT5C NT5DC3 NUBP1 NUBP2 NUBPL NUCB1 NUCB2 NUCKS1 NUCLEOLIN NUDCD2 NUDT14 NUDT16L1 NUDT19 NUDT21 NUDT5 NUDT9 NUFIP2 NUMA1 NUTF2 NXN OARD1 OCIAD1 OCIAD2 OCLN OCRL ODR4 OFD1 OGFOD3 OGT OPA3 OPHN1 OPLAH ORMDL3 OS9 OSBP OSBPL2 OSCP1 OSGEP OTUD7B OVCA2 OXR1 OXSM P2RX4 PACSIN3 PALM3 PAN2 PARD6B PARK7 PARN PARP4 PARS2 PAWR PBLD PBXIP1 PC PCBD1 PCBP1 PCCA PCCB PCM1 PCYOX1 PDCD6 PDE4DIP PDF PDHB PDHX PDK2 PDPK1 PDPR PDXDC1 PDZD11 PEBP1 PEDS1-UBE2V1 PET100 PET117 PEX1 PEX11B PEX19 PFDN2 PFKFB2 PGC PGK1 PGRMC1 PHB1 PHB2 PHKA1 PHKA2 PHKB PHKG2 PHYHD1 PI4K2B PI4KB PIBF1 PICK1 PIN4 PITRM1 PKP3 PKP4 PLA2G10 PLD2 PLEKHA7 PLXNA2 PMM2 PMVK PNKD PNMA2 PNPLA4 PNPT1 POGZ POLG2 POLR1C POLR2C POLR2K POLR2L POLR3A POLR3B POLR3C POMGNT1 PON2 PPA1 PPA2 PPCS PPFIBP2 PPIL2 PPIL3 PPL PPM1A PPME1 PPOX PPP1R11 PPP1R12B PPP1R14B PPP1R37 PPP1R3D PPP1R7 PPP1R9A PPP2R1A PPP2R5E PRAF2 PRDM2 PRDX3 PRDX5 PRDX6 PREPL PRKAA1 PRKAB1 PRKAB2 PRKAG1 PRKAR2A PRKRA PRODH PRPF31 PRRC1 PRSS8 PRUNE1 PRXL2A PSMB5 PSMB6 PTAR1 PTER PTGR2 PTK2 PTK7 PTPMT1 PTPN13 PTPN3 PTPRF PTPRU PTRHD1 PUDP PURA PUS1 PYCR2 PYCR3 PYGB PYM1 QDPR QNG1 RAB14 RAB17 RAB19 RAB1A RAB1B RAB22A RAB25 RAB2A RAB38 RAB3IP RAB40C RAB43 RAB4A RAB5A RAB5B RAB6A RABAC1 RABEP2 RABGAP1 RABIF RABL3 RAI14 RAMAC RANBP2 RANBP6 RANBP9 RAP1GAP RASAL1 RBBP9 RBKS RBM14 RBM25 RBM33 RBM4 RBM47 RBMX RBPMS RCC1 RDH13 RDH14 RGL2 RGN RHBDF1 RHEB RHOT1 RHOT2 RIDA RIMOC1 RING1 RLIG1 RMC1 RMDN2 RMDN3 RNPEP RNPS1 RO60 ROCK2 RPH3AL RPP25L RPRD2 RPS6KA1 RPS6KA3 RPTOR RREB1 RRM2B RSL24D1 RTCB RTN2 RTRAF RUFY1 RUFY2 RUFY3 RUNDC1 RUSF1 S100A6 SAFB2 SAMD12 SAMM50 SAR1B SARAF SARS2 SBDS SBNO1 SC5D SCAMP3 SCAMP4 SCARB2 SCIN SCLY SCO1 SCO2 SCRIB SCRN3 SCYL1 SCYL2 SDHA SDHB SDR39U1 SEC22A SEC23B SEC23IP SEC24C SEC24D SEL1L SEL1L3 SELENBP1 SEMA4C SENP8 SEPHS1 SEPHS2 SERF2 SF1 SFN SFT2D3 SFTPB SFTPD SFXN1 SFXN2 SFXN4 SFXN5 SGPP2 SGSH SGSM3 SH2B1 SH2D4A SH3BGRL2 SH3YL1 SHTN1 SIAE SIDT2 SIGIRR SKIC2 SKIC3 SKIC8 SKP1 SLAIN2 SLC20A2 SLC25A1 SLC25A11 SLC25A22 SLC25A3 SLC25A35 SLC25A4 SLC25A46 SLC25A5 SLC25A51 SLC25A6 SLC2A13 SLC30A9 SLC35A2 SLC38A10 SLC4A4 SLC9D1 SMDT1 SMIM20 SMYD5 SNF8 SNRNP27 SNRPD1 SNRPE SNTB1 SNU13 SNX12 SNX14 SNX30 SNX4 SON SORL1 SPAG9 SPATA20 SPG7 SPPL2A SPR SPRYD4 SPRYD7 SPTBN2 SRI SRP14 SRP9 SRPRA SRSF1 SRSF3 SRSF5 SSH3 ST13 STAM2 STAMBP STAP2 STARD10 STAU2 STEAP3 STIM1 STIM2 STK16 STK3 STK33 STK39 STUB1 STX12 STX16 STX18 STX5 STX6 STXBP1 SUCLA2 SUCLG1 SUCLG2 SUOX SUPT4H1 SUPV3L1 SURF1 SYAP1 SYNGR2 SYNJ2BP SYTL1 TACC2 TACO1 TAF10 TAF7 TAGLN2 TAPT1 TARBP1 TARS2 TATDN1 TBC1D17 TBC1D23 TBC1D24 TBC1D8 TBC1D8B TBC1D9B TBCC TC2N TCEA1 TCEA3 TCEAL1 TCEAL4 TDRKH TDRP TFAM TFB2M TGOLN2 THNSL1 THUMPD1 THYN1 TIAL1 TIMM10 TIMM10B TIMM13 TIMM17A TIMM23 TIMM29 TIMM44 TIMM9 TKT TM7SF2 TM7SF3 TM9SF3 TM9SF4 TMC4 TMED10 TMED2 TMED4 TMED9 TMEM102 TMEM11 TMEM120B TMEM126A TMEM163 TMEM167B TMEM168 TMEM179B TMEM184C TMEM209 TMEM238 TMEM263 TMEM41B TMEM63A TMEM63B TMEM70 TMEM87A TMEM87B TMPRSS2 TMT1B TMX4 TOM1 TOM1L1 TOM1L2 TOMM70 TOR1AIP1 TP53RK TPD52 TPD52L1 TPI1 TPMT TPPP TPPP3 TPRKB TRA2A TRAF4 TRAP1 TRAPPC1 TRDN TRIAP1 TRIM2 TRIM26 TRIM27 TRIM68 TRIP11 TRMT1L TRPV4 TRUB1 TSC2 TSEN34 TSG101 TSN TSPAN13 TSPYL1 TSPYL5 TST TSTD1 TTC12 TTC19 TTC39A TTC39B TTC8 TTC9 TTC9C TUBB2B TUBGCP2 TUFM TWF1 TXN2 TXNDC17 TXNDC9 TXNRD2 TYW5 UBAP1 UBAP2L UBE2H UBE2K UBE2L3 UBE2M UBE2Q1 UBFD1 UBLCP1 UBQLN4 UBR3 UBTD1 UBXN2B UCHL5 UCKL1 UEVLD UGDH UGGT1 UNC119B UNC13B UQCC1 UQCC2 UQCC3 UQCC4 UQCC6 UQCR10 UQCRB UQCRC1 UQCRC2 UQCRFS1 USE1 USO1 USP47 USP7 USP8 VAMP8 VAPB VARS1 VDAC2 VKORC1 VPS13A VPS13C VPS13D VPS25 VPS26A VPS26B VPS29 VPS35 VPS35L VPS36 VPS37A VPS45 VPS4A VPS50 VPS52 VPS53 VTI1A VWA8 WASL WDR11 WDR13 WDR59 WDSUB1 WDTC1 WIPF2 WNK1 WRAP53 WRNIP1 WWC3 XDH XIAP XPNPEP3 YAP1 YIPF4 YME1L1 YPEL5 YTHDF1 YWHAE ZC3H11A ZC3H14 ZC3H7A ZNF593 ZNF638 ZNF687 ZNRD2
Column: 12276_2024_1320_MOESM2_ESM.xlsx-Table_S9-Unnamed_10

Genes (2497): AACS AAGAB AAMP AAR2 AATF ABCD1 ABCE1 ABCF2 ABCF3 ABHD10 ABHD11 ABHD12 ABITRAM ABRACL ACAD9 ACAT2 ACBD6 ACBD7 ACKR2 ACLY ACOT7 ACOT8 ACP1 ACTB ACTG1 ACTL6A ACTR3 ACTR5 ACY3 ACYP1 ADA ADAM8 ADAMDEC1 ADCK5 ADISSP ADM ADPGK ADRM1 AGMAT AGPAT5 AHCY AHSA1 AIM2 AIMP2 AIRIM AK4 AK6 AKR1A1 AKT2 ALDH18A1 ALDH3B2 ALDOA ALG10 ALG3 ALG8 ALKBH2 ALKBH4 ALYREF AMD1 AMMECR1 ANAPC1 ANAPC11 ANAPC5 ANAPC7 ANKIB1 ANKLE2 ANKRD22 ANLN ANO10 ANP32B ANP32E AP1S1 AP2M1 AP2S1 AP3S1 AP4M1 AP5Z1 APAF1 APEH APEX1 APEX2 APOBEC3B APOBEC3G APOL6 APOO APRT ARF4 ARF5 ARFIP2 ARHGAP11A ARHGDIA ARHGEF39 ARIH2 ARL16 ARL4A ARL6IP6 ARMC1 ARMC10 ARMC6 ARPC1A ARPC2 ARPC3 ARPC4 ARPC5L ARSJ ASB6 ASCL2 ASF1B ASL ASPHD1 ASPM ATAD2 ATAD3A ATAD5 ATF1 ATF4 ATF5 ATG10 ATG101 ATG16L1 ATG3 ATG5 ATIC ATOX1 ATP13A3 ATP1B3 ATP2C1 ATP5F1A ATP5F1B ATP5F1C ATP5F1D ATP5F1E ATP5MC1 ATP5MC2 ATP5MC3 ATP5ME ATP5MF ATP5MG ATP5MJ ATP5MK ATP5PB ATP5PD ATP5PF ATP5PO ATP6V1F ATPSCKMT ATR AUNIP AUP1 AURKA AURKAIP1 AURKB AVEN AVL9 B3GALNT1 B3GALT9 B3GNT3 B3GNT5 B4GALNT4 B4GALT2 B4GALT3 B4GALT5 B4GALT7 BABAM1 BAK1 BANF1 BAP1 BARD1 BATF2 BAZ1A BAZ1B BCAP31 BCCIP BCL2L12 BCL3 BCL7B BCS1L BDH1 BEND6 BFSP1 BID BIRC3 BIRC5 BLM BLOC1S1 BMAL2 BNIP1 BOD1 BOLA3 BOP1 BORA BPGM BPNT1 BRAT1 BRCA1 BRCA2 BRCC3 BRI3BP BRIP1 BRIX1 BRME1 BRMS1 BSPRY BST2 BTF3 BTF3L4 BUB1 BUB1B BUB3 BUD13 BUD23 BUD31 BYSL BZW1 BZW2 C11orf24 C14orf119 C17orf58 C18orf21 C18orf54 C19orf47 C19orf53 C1QBP C1orf122 C1orf174 C1orf35 C1orf53 C1orf74 C2CD4A C3orf38 C4orf46 C5orf15 C5orf34 C6orf120 C8orf33 C8orf76 C9orf40 CA9 CABLES2 CACYBP CAD CALHM6 CALU CAPZA1 CAPZA2 CAPZB CARD14 CARHSP1 CARM1 CARNMT1 CARS1 CASP2 CASP3 CASP4 CBLC CBLL1 CBR1 CBX1 CBX2 CBX3 CBX4 CBX8 CCDC12 CCDC124 CCDC134 CCDC137 CCDC138 CCDC15 CCDC150 CCDC167 CCDC34 CCDC43 CCDC51 CCDC59 CCDC77 CCDC86 CCDC90B CCHCR1 CCL7 CCL8 CCM2 CCN4 CCNA2 CCNB1 CCNB1IP1 CCNB2 CCNE1 CCNE2 CCNF CCNO CCNQ CCT3 CCT4 CCT5 CCT6A CCT7 CCT8 CCZ1 CCZ1B CD14 CD274 CD276 CD300A CD7 CD8B CDC123 CDC20 CDC23 CDC25A CDC25B CDC25C CDC26 CDC34 CDC37 CDC45 CDC6 CDC7 CDCA2 CDCA3 CDCA4 CDCA5 CDCA7 CDCA8 CDCP1 CDH24 CDK1 CDK16 CDK2 CDK5 CDKN2A CDKN2C CDKN2D CDKN3 CDT1 CDV3 CDYL CEBPB CENPA CENPE CENPF CENPH CENPI CENPK CENPL CENPM CENPN CENPO CENPQ CENPU CENPW CENPX CEP131 CEP15 CEP152 CEP250 CEP295 CEP55 CEP72 CEP76 CEP78 CEP85 CFAP20DC CFB CFL1 CGAS CGREF1 CHAC2 CHAF1A CHAF1B CHCHD1 CHCHD10 CHCHD2 CHCHD3 CHCHD4 CHEK1 CHEK2 CHLSN CHML CHMP2B CHORDC1 CHRNA9 CHTF18 CIAO1 CIAO2A CIAO2B CIAPIN1 CINP CIP2A CISD1 CISD2 CISD3 CKAP2 CKAP2L CKAP4 CKAP5 CKS1B CKS2 CLCN2 CLDN3 CLDN4 CLDND1 CLIC1 CLNS1A CLPB CLPP CLSPN CLTA CMAS CMC1 CMC2 CMSS1 CNBP CNOT10 CNOT9 CNP COA1 COA3 COA4 COA6 COA7 COA8 COASY COCH COG5 COLGALT1 COMMD10 COMMD2 COMMD4 COMMD7 COMMD8 COMTD1 COPB2 COPE COPG1 COPRS COPS3 COPS6 COPS7B COPZ1 COQ2 COQ3 COQ5 COQ9 CORO1B COTL1 COX17 COX19 COX4I1 COX5A COX5B COX6A1 COX6B1 COX7A2 COX7A2L COX7B COX7C COX8A COXFA4 COXFA4L3 CPAP CPD CPNE1 CPOX CPSF3 CPSF4 CRCP CREB3 CRYBG1 CSE1L CSNK1G2 CSNK2B CSTF1 CSTF2 CSTF3 CTNNBL1 CTPS1 CTSC CTSL CTSV CTU2 CUL1 CUL2 CWC15 CXCL1 CXCL10 CXCL11 CXCL9 CYB561D2 CYBA CYC1 CYCS CYP2B6 CYP2E1 DAD1 DAG1 DAP3 DARS1 DARS2 DAZAP1 DBF4 DBF4B DBN1 DBNDD1 DBNL DCAF1 DCAF13 DCBLD2 DCK DCLRE1A DCLRE1B DCPS DCTPP1 DCUN1D1 DCUN1D5 DDA1 DDIAS DDIT4 DDOST DDX10 DDX11 DDX18 DDX21 DDX23 DDX27 DDX39A DDX41 DDX49 DDX52 DDX54 DDX55 DDX56 DEK DENND1A DENR DEPDC1 DEPDC1B DERA DGUOK DHCR7 DHFR DHRS13 DHX15 DHX30 DHX37 DHX9 DIAPH3 DIMT1 DKC1 DLD DLGAP5 DNA2 DNAAF5 DNAJA1 DNAJA3 DNAJB11 DNAJB6 DNAJC11 DNAJC19 DNAJC2 DNAJC22 DNAJC8 DNAJC9 DNMT3B DNPEP DNTTIP2 DOLPP1 DONSON DPH2 DPM1 DPY19L1 DPY30 DRAP1 DRG1 DSCC1 DSE DSG2 DSN1 DSP DTD1 DTD2 DTL DTX2 DTX3L DTYMK DUS1L DUS4L DUSP12 DUSP23 DUT DVL3 DYNC2I2 DYNLL1 DYNLT1 E2F1 E2F2 E2F3 E2F4 E2F7 E2F8 EAF1 EBNA1BP2 EBP ECE2 ECHS1 ECT2 EDF1 EED EEF1A2 EEF1B2 EEF1D EEF1E1 EEFSEC EFHD2 EFTUD2 EGLN3 EHHADH EIF1AD EIF2A EIF2AK1 EIF2B1 EIF2B3 EIF2B5 EIF2S1 EIF2S2 EIF2S3 EIF3B EIF3D EIF3I EIF3K EIF3M EIF4A3 EIF4E EIF4EBP1 EIF4G1 EIF4H EIF5A EIF5B EIF6 EIPR1 ELAVL1 ELK1 ELOC ELOVL6 ELOVL7 ELP6 EMC8 EMC9 EMD EME1 EMG1 ENO1 ENOPH1 ENOX2 ENTPD6 ENTR1 ENTREP3 EOLA2 EPCAM EPHA1 EPHB1 EPHB2 EPHB4 EPN3 EPOP EPRS1 EPSTI1 ERAL1 ERCC3 ERCC6L ERF ERGIC3 ERH ERI1 ERI3 ERLIN1 ERO1A ESCO2 ESPL1 ESRRA ETFA ETV6 ETV7 EWSR1 EXO1 EXOSC10 EXOSC2 EXOSC4 EXOSC5 EXOSC9 EZH2 F12 FAAP24 FADD FADS1 FADS2 FAHD2A FAM111A FAM111B FAM162A FAM220A FAM32A FAM50A FAM53C FANCA FANCB FANCD2 FANCE FANCF FANCG FANCI FANCL FANCM FARSA FARSB FASN FASTK FASTKD1 FASTKD4 FBL FBXL18 FBXL6 FBXO45 FBXO5 FBXO6 FBXW5 FCGR1A FCGR2A FCGR3A FDPS FEN1 FH FIBP FIGNL1 FIP1L1 FIRRM FIS1 FKBP3 FKBP4 FKBPL FKTN FLAD1 FLVCR1 FN3KRP FNTA FOLH1 FOSL1 FOXK1 FOXM1 FOXRED1 FPR1 FTSJ1 FUBP1 FUBP3 FUCA2 FUOM FUT4 FXR1 G2E3 G3BP1 G6PC3 G6PD GABRB2 GADD45A GADD45GIP1 GAL3ST4 GALK1 GALNT14 GALNT6 GANAB GAPDH GAR1 GART GATB GBE1 GBP1 GBP2 GBP5 GCA GCH1 GCLM GDI2 GEMIN2 GEMIN6 GEMIN7 GEN1 GFM1 GFUS GGCT GGH GHITM GINS1 GINS2 GINS3 GINS4 GIT1 GLA GLO1 GLRX3 GLRX5 GLYCTK GMNN GMPPA GMPPB GMPS GNA12 GNAI3 GNB2 GNL2 GNL3 GNPDA1 GNPNAT1 GOLIM4 GOLT1B GOT2 GPAA1 GPATCH4 GPC6 GPHRA GPI GPN1 GPN3 GPR37 GPR84 GPRIN1 GPS1 GPSM2 GPX8 GRB2 GRPEL2 GRWD1 GSDMC GSDMD GSR GSS GSTCD GSTK1 GSTP1 GTF2A2 GTF2E1 GTF2E2 GTF2IRD1 GTF3A GTF3C3 GTF3C5 GTF3C6 GTPBP2 GTPBP3 GTPBP4 GTPBP8 GTSE1 GUK1 GYG1 GZMB H1-0 H1-1 H1-10 H1-2 H1-3 H1-4 H1-5 H2AC11 H2AC12 H2AC13 H2AC14 H2AC16 H2AC20 H2AC21 H2AC25 H2AC4 H2AC6 H2AC8 H2AX H2AZ1 H2AZ2 H2BC11 H2BC12 H2BC13 H2BC14 H2BC15 H2BC17 H2BC18 H2BC21 H2BC26 H2BC3 H2BC5 H2BC9 H3-3A H3C1 H3C10 H3C11 H3C12 H3C13 H3C2 H3C3 H3C7 H3C8 H4C1 H4C11 H4C12 H4C13 H4C16 H4C2 H4C3 H4C4 H4C5 H4C8 H4C9 HAPLN3 HAT1 HAUS1 HAUS4 HAUS5 HAUS6 HAUS8 HAX1 HCCS HCFC1 HDAC1 HDAC2 HDGF HDHD3 HDHD5 HEATR1 HEBP2 HELLS HENMT1 HES6 HGS HIBADH HIF1A HIGD2A HIKESHI HILPDA HINT1 HINT2 HJURP HLTF HMBS HMCES HMGA1 HMGB1 HMGB2 HMGCR HMGN1 HMGN2 HMGXB4 HMMR HNRNPA1 HNRNPA1L3 HNRNPA2B1 HNRNPAB HNRNPC HNRNPD HNRNPF HNRNPK HNRNPL HNRNPM HNRNPR HOMER1 HOXB7 HOXB9 HOXC10 HPF1 HPRT1 HPS3 HPSE HRAS HROB HSD17B10 HSD17B7 HSD3B7 HSF1 HSP90AA1 HSP90AB1 HSPA14 HSPA1B HSPA4 HSPA8 HSPA9 HSPBP1 HSPD1 HSPE1 HSPH1 HTR3A HTRA2 HUS1 HYAL3 HYLS1 IARS1 IARS2 ICA1 IDH1 IDH2 IDH3B IDH3G IDO1 IER5L IFI16 IFI27L1 IFI35 IFRD1 IFRD2 IFT20 IFT22 IFT25 IGF2BP2 IGF2BP3 IGFBP2 IKBIP IKBKE IL15 IL15RA IL17RD IL2RA IL32 IL4I1 ILF2 ILF3 IMMT IMP4 IMPDH1 IMPDH2 INCENP INSIG1 INTS1 INTS11 INTS13 INTS14 INTS15 INTS7 IP6K2 IPO11 IPO5 IPO9 IQCB1 IQGAP3 IRAK1 IRF1 ISG20L2 ISY1 ITGAE ITGB3BP ITPA ITPKA JAGN1 JMJD4 JMJD6 JPT1 JTB KANSL2 KARS1 KBTBD2 KCNN4 KCTD6 KDELR2 KDELR3 KDF1 KDM1A KHDRBS1 KHK KHSRP KIF11 KIF14 KIF15 KIF18A KIF18B KIF20A KIF20B KIF22 KIF23 KIF24 KIF2A KIF2C KIF4A KIFC1 KLF16 KLHDC3 KLHDC7B KLHL13 KLHL18 KNL1 KNOP1 KNSTRN KNTC1 KPNA1 KPNA2 KPNA4 KPNB1 KRT18 KXD1 KYNU L2HGDH LACTB2 LAGE3 LAMTOR1 LAMTOR2 LAMTOR5 LAP3 LARP1 LARS2 LBR LDHA LDHB LETM1 LIG1 LILRB4 LIMK1 LIN54 LIN9 LIPG LMBR1 LMNB1 LMNB2 LNPK LONP1 LRFN4 LRP12 LRP8 LRPPRC LRR1 LRRC1 LRRC40 LRRC42 LRRC45 LRRC59 LRRC61 LRWD1 LSG1 LSM10 LSM12 LSM2 LSM3 LSM4 LSM5 LSM6 LSM7 LSM8 LTBR LTV1 LYAR LYPD5 LYPD6 LYPD6B MACROH2A1 MAD2L1 MAD2L2 MAGOH MAGOHB MAIP1 MALSU1 MANBAL MANF MAPKAP1 MAPRE1 MARCKS MARCKSL1 MARS2 MASTL MBD4 MBOAT7 MCM10 MCM2 MCM3 MCM4 MCM5 MCM6 MCM7 MCM8 MCMBP MCRIP2 MCRS1 MCTS1 MCUB MDH1 MDH2 MDK MEA1 MECR MED10 MED27 MED30 MELK MEST METAP1 METTL13 METTL23 METTL26 METTL2A METTL2B METTL5 METTL6 MEX3D MGAM2 MGAT4B MGME1 MICB MIMS1 MIS18A MITD1 MIX23 MKI67 MKKS MLF2 MLH1 MLX MMADHC MMD MMP12 MMP14 MMS22L MND1 MOB1A MOCOS MOCS3 MORF4L2 MOV10 MPHOSPH9 MPLKIP MRE11 MRGBP MRM1 MRM2 MRPL1 MRPL10 MRPL11 MRPL12 MRPL15 MRPL16 MRPL17 MRPL18 MRPL2 MRPL20 MRPL21 MRPL22 MRPL23 MRPL24 MRPL27 MRPL28 MRPL3 MRPL30 MRPL32 MRPL34 MRPL35 MRPL36 MRPL37 MRPL39 MRPL4 MRPL41 MRPL44 MRPL45 MRPL47 MRPL48 MRPL51 MRPL52 MRPL55 MRPL57 MRPL58 MRPL9 MRPS10 MRPS11 MRPS12 MRPS15 MRPS16 MRPS2 MRPS22 MRPS26 MRPS33 MRPS35 MRPS5 MRPS7 MRPS9 MRTO4 MSANTD3 MSH2 MSH6 MSLN MTA2 MTBP MTCH2 MTERF1 MTFR2 MTG2 MTHFD1 MTHFD1L MTHFD2 MTIF2 MTLN MTPN MTX1 MTX2 MVB12A MXD3 MYB MYBL2 MYCBP MYL6B MYO19 MYO7A MZT1 MZT2A MZT2B NAA10 NAA15 NAA20 NAA40 NAA50 NABP2 NACA NAMPT NANP NANS NAP1L4 NARF NARS2 NASP NAT10 NAT9 NAXE NBN NCAPD2 NCAPD3 NCAPG NCAPG2 NCAPH NCAPH2 NCBP1 NCBP2 NCEH1 NCKIPSD NCLN NCOA7 NCS1 NCSTN NDC1 NDC80 NDE1 NDOR1 NDRG1 NDUFA1 NDUFA12 NDUFA2 NDUFA3 NDUFA5 NDUFA6 NDUFA8 NDUFA9 NDUFAB1 NDUFAF2 NDUFAF3 NDUFAF8 NDUFB11 NDUFB2 NDUFB3 NDUFB4 NDUFB5 NDUFB7 NDUFS3 NDUFS4 NDUFS5 NDUFS6 NDUFS8 NDUFV1 NEB NEDD1 NEDD8 NEIL3 NEK2 NEK4 NELFB NELFCD NELFE NEMP1 NETO2 NFE2L3 NFKBIB NFKBIE NFS1 NFU1 NGEF NHP2 NICOL1 NIF3L1 NIFK NIPSNAP1 NIPSNAP2 NIT1 NIT2 NKIRAS2 NKRF NLE1 NLN NMD3 NME1 NME4 NME6 NMI NOB1 NOC2L NOC4L NOL10 NOL11 NOL7 NOLC1 NOM1 NONO NOP14 NOP16 NOP2 NOP56 NOP58 NPAS2 NPLOC4 NPM1 NPM3 NPRL2 NR1H3 NR2C2AP NR2F6 NRAS NRDC NRM NSA2 NSD2 NSDHL NSFL1C NSL1 NSUN2 NSUN5 NT5C NT5C3A NT5C3B NT5DC2 NTAQ1 NTMT1 NUB1 NUCLEOLIN NUDC NUDCD1 NUDCD3 NUDT1 NUDT15 NUDT8 NUF2 NUP153 NUP155 NUP205 NUP210 NUP35 NUP37 NUP42 NUP43 NUP50 NUP54 NUP62 NUP62CL NUP85 NUP93 NUSAP1 NUTF2 NXT1 OIP5 OLA1 OPA1 OPN3 ORC1 ORC5 ORC6 OSER1 OSTC OTUB1 OTUD6B OXA1L OXLD1 OXSM OXSR1 P3H4 P4HB PA2G4 PABIR2 PACC1 PAFAH1B3 PAICS PAK1 PAK1IP1 PAK2 PANK1 PANX1 PAQR4 PARK7 PARL PARP1 PARP12 PARP2 PARP9 PARPBP PATL1 PAXIP1 PAXX PBDC1 PBK PCCB PCDH7 PCGF6 PCK2 PCLAF PCMT1 PCNA PCNP PCNX3 PCTP PDAP1 PDCD10 PDCD11 PDCD2 PDCD2L PDCD5 PDCD6 PDE12 PDE6D PDHA1 PDHB PDRG1 PDSS1 PDZD11 PES1 PEX10 PFDN2 PFDN4 PFDN6 PFKFB4 PFKP PFN1 PFN2 PGAM1 PGAM5 PGD PGK1 PGLS PGM2 PGM2L1 PGP PHB1 PHB2 PHF13 PHF14 PHF19 PHF5A PHF6 PHGDH PHLDA2 PHPT1 PHTF2 PIF1 PIGU PIGW PIGX PIH1D1 PIMREG PITRM1 PITX1 PKM PKMYT1 PKN3 PKP2 PKP3 PLAU PLAUR PLEKHH1 PLEKHJ1 PLGRKT PLIN3 PLK1 PLK4 PLOD1 PLOD2 PLOD3 PLP2 PLSCR1 PLXNA3 PM20D2 PMAIP1 PMPCA PMPCB PMS2 PNO1 PNP PNPO PNPT1 POC1A POC1B POFUT1 POLA1 POLA2 POLD1 POLD2 POLD3 POLDIP2 POLE POLE2 POLE3 POLE4 POLM POLQ POLR1B POLR1C POLR1D POLR1F POLR1G POLR1H POLR2B POLR2D POLR2G POLR2H POLR2I POLR2J POLR3C POLR3F POLR3K POMP POP1 POP4 POP7 POT1 PPA1 PPA2 PPAT PPFIA4 PPIA PPID PPIE PPIF PPIH PPIL1 PPIL3 PPM1G PPME1 PPP1CA PPP1CC PPP1R14B PPP1R16A PPP1R35 PPP1R8 PPP2CA PPP2R5D PPP4C PPP4R2 PRAME PRC1 PRCC PRDX1 PRDX2 PRDX3 PRDX4 PREB PRELID1 PRELID3B PRIM1 PRIM2 PRKAG1 PRKAR1B PRKCI PRKDC PRKRIP1 PRMT1 PRMT3 PRMT5 PRPF19 PRPF31 PRPF4 PRPF40A PRPS2 PRPSAP1 PRR11 PRRG4 PRTFDC1 PRXL2B PSAT1 PSENEN PSMA1 PSMA2 PSMA3 PSMA4 PSMA5 PSMA6 PSMA7 PSMB1 PSMB10 PSMB2 PSMB3 PSMB4 PSMB5 PSMB6 PSMB7 PSMB8 PSMB9 PSMC1 PSMC2 PSMC3 PSMC3IP PSMC4 PSMC6 PSMD1 PSMD10 PSMD11 PSMD12 PSMD13 PSMD14 PSMD2 PSMD3 PSMD4 PSMD6 PSMD7 PSMD8 PSME1 PSME2 PSME3 PSME4 PSMG1 PSMG2 PSMG3 PSPH PSRC1 PSTPIP2 PTBP1 PTBP3 PTGES2 PTGES3 PTGR1 PTMA PTP4A2 PTRH2 PTS PTTG1 PUF60 PUM3 PURB PUS1 PUS7 PUSL1 PXMP2 PYCARD PYCR1 PYCR3 PYGL QPCTL QRICH1 QSOX2 QTRT2 R3HDM1 RAB19 RAB5IF RAB7A RAB8A RABL6 RAC1 RAC3 RACGAP1 RACK1 RAD18 RAD21 RAD23A RAD23B RAD51 RAD51AP1 RAD54B RAD54L RAE1 RALA RALY RAN RANBP1 RANGAP1 RAP1GDS1 RAP2B RAP2C RARS1 RAVER1 RBBP4 RBBP7 RBBP8 RBCK1 RBIS RBL1 RBM10 RBM15 RBM28 RBM38 RBM42 RBMX RBMX2 RCC1 RCC1L RCC2 RCCD1 RCE1 RCN1 RECQL RECQL4 REEP4 RELB REPIN1 RER1 REXO4 REXO5 RFC2 RFC3 RFC4 RFC5 RFFL RFNG RFT1 RFWD3 RFXANK RGS19 RHBDD2 RHBDF2 RHEB RHNO1 RHOA RHOU RIBC2 RIF1 RINT1 RIOK1 RIOX2 RIPK2 RITA1 RLIG1 RMI1 RMI2 RMP64 RNASE2 RNASEH1 RNASEH2A RNASEH2C RNF113A RNF114 RNF126 RNF138 RNF181 RNF187 RNF213 RNF216 RNF26 RNF34 RNF4 RNF7 RNFT2 RNPS1 ROMO1 RP9 RPA1 RPA2 RPA3 RPE RPF2 RPIA RPL12 RPL14 RPL15 RPL17 RPL18A RPL22L1 RPL23A RPL24 RPL26L1 RPL27 RPL29 RPL31 RPL32 RPL35 RPL35A RPL38 RPL39 RPL39L RPL41 RPL7A RPL7L1 RPL8 RPLP0 RPLP2 RPN1 RPN2 RPP25 RPP30 RPP40 RPRD1B RPS14 RPS15 RPS16 RPS19 RPS2 RPS21 RPS26 RPS27A RPS3 RPS3A RPS5 RPS6KA4 RPS6KB2 RPS7 RPS8 RPSA RPUSD1 RPUSD3 RPUSD4 RRM1 RRM2 RRP1 RRP36 RRP7A RRP9 RSRC1 RTCA RTL8A RTN4IP1 RTRAF RUVBL1 RUVBL2 RYK S100A11 S100A16 SAAL1 SAC3D1 SACK1A SACK1D SAE1 SAP30 SAPCD2 SASS6 SCAND1 SCD SCNM1 SDHA SDHAF1 SDHAF3 SDHB SDSL SEC13 SEC23A SEC24A SEC61A1 SEC61B SECTM1 SEH1L SELENOH SELENOI SELENOT SEM1 SEMA3C SEMA4B SENP1 SENP2 SENP5 SEPTIN7 SERBP1 SERPINB9 SET SF3A3 SF3B2 SF3B4 SF3B5 SF3B6 SFN SFT2D1 SFXN1 SFXN4 SFXN5 SGO1 SGO2 SGPL1 SGTA SH3BP1 SHCBP1 SHISA5 SHKBP1 SHMT2 SHQ1 SIAH2 SIGLEC10 SIGMAR1 SINHCAF SIVA1 SKA1 SKA2 SKA3 SKAP2 SKP2 SLAMF9 SLBP SLC12A7 SLC12A8 SLC16A3 SLC1A5 SLC25A1 SLC25A10 SLC25A13 SLC25A15 SLC25A19 SLC25A22 SLC25A26 SLC25A3 SLC25A39 SLC25A40 SLC25A5 SLC26A6 SLC27A4 SLC2A1 SLC2A5 SLC2A6 SLC2A8 SLC31A1 SLC35B2 SLC35E4 SLC35H1 SLC37A3 SLC38A1 SLC39A1 SLC39A6 SLC3A2 SLC4A7 SLC52A2 SLC5A6 SLC6A8 SLC7A1 SLC7A5 SLCO5A1 SLF1 SLFN13 SLIRP SLX9 SMARCC1 SMARCD1 SMC1A SMC2 SMC4 SMG5 SMIM12 SMIM15 SMIM26 SMN1 SMOX SMPD4 SMS SMUG1 SMYD2 SMYD5 SNAPC1 SND1 SNF8 SNRNP200 SNRNP25 SNRNP27 SNRNP40 SNRPA SNRPA1 SNRPB SNRPB2 SNRPC SNRPD1 SNRPD2 SNRPE SNRPF SNRPG SNU13 SNX10 SNX4 SNX5 SNX6 SNX7 SNX8 SOD1 SOD2 SORD SPAG4 SPAG5 SPATS2 SPATS2L SPC24 SPC25 SPCS1 SPDL1 SPHK1 SPIN4 SPINDOC SPOUT1 SPP1 SPTSSB SRA1 SRD5A3 SRM SRP54 SRP72 SRP9 SRPK1 SRPRB SRRT SRSF1 SRSF2 SRSF3 SRSF7 SRSF9 SS18L2 SSB SSBP1 SSNA1 SSR3 SSRP1 SSX2IP STAMBP STARD3NL STAT1 STAU1 STC1 STC2 STEAP1 STIL STIP1 STK26 STMN1 STMP1 STOML2 STRAP STRIP2 STRN4 STYXL1 SUCLG1 SUCLG2 SUGP1 SUMO1 SUMO2 SUN1 SUPT16H SUPV3L1 SUV39H1 SUV39H2 SUZ12 SWI5 SYNJ2 SZRD1 TACC3 TACO1 TADA3 TAF10 TAF11 TAF12 TAF13 TAF1A TAF6 TAF9 TALDO1 TAP1 TAP2 TARBP2 TARS1 TARS2 TAX1BP1 TBC1D23 TBC1D31 TBC1D7 TBCA TBCB TBL2 TCF19 TCF3 TCIRG1 TCOF1 TCP1 TDG TDO2 TDP1 TEAD4 TEDC2 TES TESMIN TEX30 TFAM TFAP2A TFDP1 TFG TFPT TFRC TGIF1 TGIF2 THG1L THOC3 THOC7 THOP1 THUMPD3 TIFA TIMCC TIMELESS TIMM10 TIMM13 TIMM17A TIMM17B TIMM21 TIMM23 TIMM44 TIMM50 TIMM8A TIMM8B TIMM9 TIMMDC1 TIPIN TK1 TKT TMA16 TMED4 TMEM106C TMEM126A TMEM132A TMEM141 TMEM147 TMEM14A TMEM14B TMEM165 TMEM171 TMEM176A TMEM176B TMEM177 TMEM182 TMEM183A TMEM185B TMEM201 TMEM203 TMEM209 TMEM223 TMEM250 TMEM258 TMEM26 TMEM38B TMEM41A TMEM42 TMEM51 TMEM54 TMEM60 TMEM69 TMEM9 TMEM97 TMPO TMSB10 TMUB1 TMX1 TMX2 TNFAIP6 TNFRSF1B TNFRSF21 TNFRSF9 TNFSF13B TNIP2 TNNI3 TNNT1 TNPO3 TOE1 TOMM22 TOMM34 TOMM40 TOMM40L TOMM70 TONSL TOP1 TOP2A TOPBP1 TOR1A TOR2A TOR3A TPD52L2 TPI1 TPM3 TPRA1 TPRKB TPX2 TRA2B TRAF2 TRAF4 TRAF7 TRAIP TRAP1 TRAPPC2L TRIAP1 TRIB3 TRIM11 TRIM28 TRIM31 TRIM59 TRIM69 TRIP13 TRIT1 TRMT10A TRMT10C TRMT112 TRMT2A TRMT6 TRNT1 TROAP TRPC4AP TRPT1 TRUB2 TSEN54 TSKU TSLIG1 TSN TSPAN17 TSPAN33 TSR1 TTC9C TTF2 TTI1 TTI2 TTK TTLL12 TTPAL TTYH3 TUBA1B TUBA1C TUBB TUBB4B TUBG1 TUSC2 TWF1 TWF2 TWNK TXN TXNDC12 TXNL4A TXNRD1 TYMP TYMS U2AF2 U2SURP UBA1 UBA2 UBA3 UBA52 UBA6 UBAC1 UBALD2 UBE2A UBE2C UBE2D1 UBE2D2 UBE2E1 UBE2J2 UBE2L6 UBE2M UBE2N UBE2R2 UBE2S UBE2T UBE2Z UBE3C UBL4A UBL5 UCK2 UFD1 UGDH UGT1A6 UGT8 UHRF1 ULBP2 ULBP3 UMPS UNC119 UNG UPF3B UPP1 UQCC2 UQCC3 UQCRC1 UQCRFS1 UQCRH UQCRHL UQCRQ URB2 URGCP URM1 UROS USF1 USP1 USP10 USP39 USP42 USP5 UTP11 UTP14A UTP15 UTP18 UTP20 UTP4 UTP6 UXT VAMP7 VARS1 VBP1 VCF1 VDAC1 VDAC2 VDAC3 VEGFA VHL VOPP1 VPS25 VPS29 VPS72 VRK1 VRK2 VTA1 WARS1 WASF1 WBP11 WDHD1 WDR1 WDR12 WDR18 WDR36 WDR43 WDR45B WDR5 WDR53 WDR62 WDR74 WDR75 WDR76 WDR82 WIPI2 WRAP73 WTAP XCL2 XPO1 XPO5 XRCC2 XRCC6 XRN2 XTBD1 XXYLT1 XYLB YAE1 YARS1 YBX1 YDJC YEATS2 YES1 YIF1A YIF1B YKT6 YWHAB YWHAE YWHAG YWHAQ ZC3H15 ZC3HAV1L ZC3HC1 ZCCHC17 ZCCHC9 ZCRB1 ZDHHC12 ZDHHC23 ZDHHC4 ZFAND2A ZFP64 ZGRF1 ZMIZ2 ZMYM1 ZMYND19 ZNF107 ZNF12 ZNF138 ZNF239 ZNF273 ZNF282 ZNF300 ZNF367 ZNF384 ZNF485 ZNF511 ZNF530 ZNF581 ZNF598 ZNF680 ZNF681 ZNF683 ZNF724 ZNF726 ZNF850 ZNF92 ZNF93 ZNHIT1 ZNHIT3 ZNRD2 ZNRF2 ZP3 ZPR1 ZRANB3 ZW10 ZWILCH ZWINT
Column: 12276_2024_1320_MOESM2_ESM.xlsx-Table_S10-Unnamed_1

Paper: PMC11446976 (part 3 of 4)
